Paper: PMC12241339
Source: Rummagene, which extracts columns of genes from supplementary tables. Genes are given as human symbols even where the study used another organism, and not in the table's order.

Column: 41598_2025_Article_8796.nxml-Table_3-Target_symbol
Genes (14): ARHGEF3 ARL5B CUL1 GXYLT1 MBNL1 MBNL2 PCDH10 PFKP PTBP2 RSBN1L SFMBT1 SMNDC1 SPOP TOX

Column: 41598_2025_8796_MOESM2_ESM.xlsx-41598_2025_8796_MOESM2_ESM-Unnamed_1
Genes (519): A4GALT ABCA1 ABI3BP ACAT2 ACSL5 ACTA2 ADCY4 ADGRF5 ADGRG1 ADGRG6 ADISSP ADTRP AGRN AKAP12 ALDH1A2 ALDH1A3 ALYREF AMPH ANGPT2 ANGPTL4 ANLN ANP32B ANTXR1 APLP2 APOD APOL3 ARID5B ASF1B ASPM ATL3 ATP6V0E1 AURKA AURKB AXL B2M B4GALT5 BACE2 BCCIP BCL2L12 BCL6 BUB1 C1QTNF1 C1S CACYBP CASP1 CBX2 CCDC9B CCL2 CCL20 CCL5 CCL8 CCNA2 CCNB2 CCND2 CCNE2 CCNF CD59 CD93 CDC20 CDC25B CDC25C CDC45 CDCA2 CDCA3 CDCA5 CDCA7 CDCA8 CDH13 CDK5RAP2 CDKN3 CDT1 CEBPB CEBPD CENPA CENPF CENPK CENPM CENPN CENPV CEP55 CETP CFB CFLAR CHAF1B CHEK1 CKAP2 CKAP2L CKS1B CKS2 CLCC1 CLDN1 CLDN11 CLDN5 CLEC2D CMC2 CMSS1 CMTM8 CNTNAP1 COBLL1 COL12A1 COL4A1 COL4A2 COL6A1 COL8A1 COLGALT1 COQ2 COX7A1 COXFA4L3 CREG1 CRELD1 CRYBB2 CSF2 CST3 CSTB CTHRC1 CTNNAL1 CTSA CTSB CTSD CX3CL1 CXCL1 CXCL10 CXCL16 CXCL2 CXCL6 CXCL8 CYBA CYP26B1 CYTL1 DDIAS DDX19B DDX39A DEK DKK3 DLGAP5 DNAJC9 DNASE2 DNMT1 DRAM1 DUSP3 DUT DYSF E2F2 EBI3 EBNA1BP2 ECI2 EFEMP2 EFHD2 EGR1 ELMOD1 ENG EPAS1 EPSTI1 ESM1 EXO1 F2RL2 FAM124B FAM174B FANCD2 FANCE FANCG FAP FBL FBXO32 FBXO5 FEN1 FEZ1 FILIP1L FIRRM FOXM1 FRAS1 FSTL5 FTH1 FUCA1 GAS6 GBA1 GBP1 GBP2 GCNT1 GDF15 GINS2 GINS3 GLB1 GNPTG GPR162 GPSM2 GPX3 GRB14 GRINA GRN GSTM1 GSTM2 GTSE1 H1-0 H2AZ1 H4C3 HELZ2 HERC6 HES4 HEY2 HFE HIRIP3 HJURP HLA-A HLA-B HLA-C HLA-F HMBS HMGB2 HMGN2 HMMR HNRNPA1 HNRNPA2B1 HNRNPA3 HNRNPD HNRNPM HOPX HOXA10 HOXA5 HOXA9 HOXC6 HOXD1 HROB HSPD1 HTRA1 IDUA IFI35 IFI6 IFIH1 IFIT1 IFIT2 IFIT3 IFITM2 IFITM3 IFNGR1 IGF2R IGFBP7 IL10RB IL18BP IL1B IL32 IL6 IMPDH2 IRAK2 IRF1 ISG15 ITGA3 ITGAV ITM2B ITPRIP JAG1 JUP KCTD12 KIF11 KIF14 KIF20A KIF20B KIF23 KIF2C KIFC1 KLHDC4 KNSTRN KNTC1 KPNA2 KRT18 KYNU LAMB2 LDHA LDLR LGALS3BP LGMN LIPG LMNA LMNB2 LRR1 LRRC20 LSM5 LY6E LYSMD2 MAD2L1 MALL MAMDC2 MANBA MAP1LC3A MCM10 MCM2 MCM3 MCM4 MCM5 MCM6 MCM7 MCTP1 MELK METTL25 MFGE8 MGARP MGST2 MIS18BP1 MMP1 MMP10 MNS1 MRPL3 MSX1 MX1 MX2 MXD4 MYADM MYCT1 MYH9 MYL9 MYRIP N4BP1 NABP1 NAMPT NAPRT NASP NCAPD2 NCAPG NCAPG2 NCSTN NDST2 NFE2L1 NFKBIA NFKBIZ NNAT NOS3 NRBP2 NSG1 NT5E NTN4 NUAK1 NUDT1 NUF2 NUP107 NUP88 NUSAP1 OAS1 OAS2 OAS3 ODC1 OPTN P2RX4 P4HA2 PAFAH1B3 PAICS PAM PAQR4 PARP1 PARP14 PARP9 PBK PCDH7 PCNA PDGFB PDLIM1 PFAS PHF11 PHF19 PHGDH PIK3IP1 PIM1 PIMREG PITX1 PLA2G4C PLAAT4 PLAC8 PLIN2 PLK1 PLK4 PLOD1 PLXNA2 POC1A POFUT2 POLA2 POLE2 POLQ PPP1CC PRC1 PRICKLE1 PRMT3 PRNP PROCR PRR11 PSAT1 PSMB8 PSMB9 PSMC3 PSRC1 PTGS1 PTPRM PTTG1 PVR PXDN RAC2 RACGAP1 RAD51AP1 RAD51C RANBP1 RASD1 RFC4 RFC5 RFWD3 RGCC RGS5 RHBDF2 RIGI RNASET2 RPL14 RPL39L RPS6KB2 RRAS RRM1 RRM2 RTN4 RTP4 SACK1D SAMD9 SAMD9L SAPCD2 SCD SCPEP1 SELE SELENOM SERPINE1 SERPINE2 SF3A3 SGK1 SGSH SHMT1 SIRPA SLC15A3 SLC20A2 SLC22A23 SLC2A6 SLC37A4 SLC7A14 SLC7A7 SMC4 SNRPA SNRPB SOD2 SORBS2 SP110 SPC24 SPDL1 SPHK1 SQSTM1 STAT2 STC1 STC2 STIL STMN1 TAGLN TAP1 TAPBP TBX1 TCTN1 TEAD4 TEDC1 TENT5A TFAM TFG TGFBI TGFBR2 TGM2 THOC3 TIMELESS TIMM10 TK1 TKT TM6SF1 TMEM106C TMEM132A TMEM140 TMEM158 TMEM217 TMEM97 TNFAIP3 TNIP1 TNS3 TOMM34 TOP2A TOX2 TPP1 TPX2 TRIM22 TRIOBP TRIP13 TRMT5 TRNP1 TROAP TSPAN8 TTK TUBA1C TUBB TUBB4B TUBG1 TUSC3 TXNDC12 TYMS UBA7 UBD UBE2C UBE2L6 UBE2T UCP2 UGCG UHRF1 VAMP8 VWCE WARS1 WASF3 WNK4 WRAP53 ZNF586 ZNFX1 ZSCAN18 ZWILCH ZWINT
